Paper: PMC8709828
Source: Rummagene, which extracts columns of genes from supplementary tables. Genes are given as human symbols even where the study used another organism, and not in the table's order.

Column: main.nxml--Unnamed_0
Caption: Seven IM candidates were selected for further analysis. **Table 3**  Median concentrations (pg/mL) of immune mediators across severity groupsAnalytesIL-2RαIL-6IL-10IL-18TNFVEGFMCP-1
Genes (6): CCL2, IL10, IL18, IL6, TNF, VEGFA
